Source: Rummagene, which extracts columns of genes from supplementary tables. Genes are given as human symbols even where the study used another organism, and not in the table's order.

Genes (7): E2F3, ETS2, HLF, HSF4, KLF4, MEIS2, TCF7L1
Column: fgene-12-709133.nxml--ID
Caption: prognosis of COAD. Then, the Lasso regression (Supplementary Figures S1A,B) and multivariable Cox analysis (**Table 2**)  The results of multivariate Cox analysis in COADE2F3ETS2HLFHSF4KLF4MEIS2TCF7L1

Paper: PMC8485095
